Paper: PMC9523032
Source: Rummagene, which extracts columns of genes from supplementary tables. Genes are given as human symbols even where the study used another organism, and not in the table's order.

Column: 41598_2022_Article_20873.nxml--Classification
Caption: from TCGA. The results revealed alterations in m6A regulator CNVs, as shown in Table **1**  m6A modification proportions among 20 genesWriterMETTL14RBM15RBM15BWTAPCBLL1ZC3H13EraserFTOReadersYTHDC2YTHDF1YTHDF2YTHDF3IGF2BP1HNRNPA2B1HNRNPCFMR1LRPPRCELAVL1
Genes (17): CBLL1, ELAVL1, FMR1, FTO, HNRNPA2B1, HNRNPC, IGF2BP1, LRPPRC, METTL14, RBM15, RBM15B, WTAP, YTHDC2, YTHDF1, YTHDF2, YTHDF3, ZC3H13
